Paper: PMC2438345
Gene lists read by software from the paper's tables and supplementary files (Rummagene). Names were converted to human gene symbols, whatever the organism studied; row order is not kept.

Column: 1742-2094-5-20.nxml--Gene
Caption: GreenPCR-Kit (Qiagen). RealTime-PCRs were done in triplicate preparations. RealTime-PCR primers are listed in Table **1**  Primer sequences used for RealTime-PCRSLPIMOGDORAGPNMBBAFFCXCL13IRF-1Lipocalin2HES1
Genes (8): TNFSF13B, GPNMB, HES1, MOG, IRF1, IGSF6, SLPI, CXCL13
